Paper: PMC11527890
Source: Rummagene, which extracts columns of genes from supplementary tables. Genes are given as human symbols even where the study used another organism, and not in the table's order.

Column: 41598_2024_76940_MOESM5_ESM.xlsx-Final--; 41598_2024_76940_MOESM11_ESM.xlsx-Sheet1-Unnamed_2
Genes (2475): AACS, AASDH, ABCA5, ABCA6, ABCA9, ABCB10, ABCB11, ABCC1, ABCC6, ABCD2, ABCD3, ABCG2, ABHD18, ABHD2, ABHD6, ABLIM1, ACACA, ACACB, ACAD11, ACADL, ACAP2, ACAT1, ACBD3, ACBD6, ACCS, ACER2, ACO1, ACSL4, ACSM1, ACSS3, ACTG2, ACTR10, ACTR3, ACVR1C, ACVR2A, ADA, ADAM12, ADAM23, ADAM9, ADAMTS12, ADAMTS17, ADAMTS18, ADAMTS20, ADAMTS9, ADAMTSL1, ADAP2, ADCY7, ADCY9, ADGRA3, ADGRE5, ADGRG6, ADGRL2, ADGRL3, ADGRL4, ADK, AEBP2, AFDN, AFF1, AFF4, AFG1L, AFG2A, AFG3L2, AGA, AGAP1, AGL, AGMAT, AGMO, AGO3, AGO4, AGPS, AHCTF1, AHCYL1, AHI1, AIDA, AK2, AK5, AK8, AKAP10, AKAP11, AKAP6, AKIRIN2, AKT3, ALAS1, ALB, ALCAM, ALDH16A1, ALDH1A1, ALDH1A2, ALDH6A1, ALG6, ALKBH3, ALMS1, ALPK2, ALS2, ALX1, AMBRA1, AMFR, ANAPC1, ANAPC4, ANK2, ANK3, ANKFN1, ANKRD13C, ANKRD17, ANKRD27, ANKRD44, ANKRD46, ANKS1A, ANO10, ANO6, ANTXR2, ANXA2, ANXA6, AOAH, AOX1, AP1S3, AP2B1, AP2M1, AP3B1, AP3S2, AP4E1, APAF1, APBB1IP, APBB2, APC, APLP2, APOH, APP, APPBP2, AQR, ARAP2, ARB2A, ARFGAP3, ARFGEF2, ARFIP1, ARGLU1, ARHGAP10, ARHGAP12, ARHGAP17, ARHGAP18, ARHGAP21, ARHGAP26, ARHGAP27, ARHGAP28, ARHGAP29, ARHGAP31, ARHGAP32, ARHGAP35, ARHGAP5, ARHGAP6, ARHGDIB, ARHGEF12, ARHGEF18, ARHGEF26, ARHGEF28, ARHGEF6, ARID1A, ARID1B, ARID4A, ARID4B, ARID5B, ARIH1, ARK2N, ARL13B, ARL14EP, ARL16, ARL6, ARL8B, ARMC8, ARMH3, ARMH4, ARNT2, ARPP21, ARSB, ARSK, AS3MT, ASAH1, ASAP1, ASB1, ASB3, ASB7, ASCC3, ASH1L, ASH2L, ASPA, ASPH, ASTN1, ASTN2, ASXL2, ASXL3, ASZ1, ATAD1, ATAD2B, ATE1, ATF2, ATF6, ATF7IP2, ATG10, ATG2B, ATG5, ATG7, ATL2, ATL3, ATOSA, ATP10A, ATP11C, ATP13A3, ATP1B3, ATP2A2, ATP2B1, ATP2C1, ATP7A, ATP7B, ATP8A1, ATP8A2, ATP8B1, ATP9A, ATP9B, ATR, ATRN, ATRNL1, ATXN10, ATXN2, ATXN7L1, AUNIP, AUTS2, AVL9, AXDND1, B3GAT2, B3GLCT, B4GALNT2, B4GALT1, B4GALT6, BABAM1, BACE2, BAG1, BAIAP2, BAX, BAZ1A, BAZ2B, BBX, BCAP29, BCAS3, BCAT1, BCL11B, BCL2L11, BCO2, BDH2, BICC1, BICRAL, BIN2, BIRC6, BLM, BLNK, BLTP1, BLTP3B, BMP1, BMP2K, BMPR1A, BMPR1B, BMS1, BORA, BPTF, BRAF, BRCC3, BRD10, BRIP1, BRMS1L, BRWD1, BRWD3, BTAF1, BTBD7, BTBD8, BTBD9, BZW1, C1S, C2CD5, C5orf22, C6, C6orf120, C8orf34, C9, C9orf72, CA8, CAB39, CAB39L, CABLES1, CACHD1, CACNA1A, CACNA1D, CACNA1E, CACNA2D1, CACNA2D3, CACNB2, CACNB4, CACUL1, CADM1, CADPS2, CALCOCO2, CALD1, CALM2, CAMK1D, CAMK2D, CAMKK2, CAMKMT, CAPRIN1, CAPRIN2, CARM1, CARMIL1, CASD1, CASK, CASP7, CASP8, CASP8AP2, CAST, CAT, CBL, CBLB, CCDC112, CCDC149, CCDC175, CCDC181, CCDC6, CCDC62, CCDC68, CCDC69, CCDC88A, CCDC93, CCNC, CCNI, CCNI2, CCNT1, CCPG1, CCSER1, CCT6B, CCT8, CD109, CD163, CD36, CD47, CD53, CDC14A, CDC14B, CDC23, CDC42BPA, CDC5L, CDC6, CDC73, CDH1, CDH19, CDH2, CDH20, CDH3, CDH7, CDIN1, CDK1, CDK12, CDK13, CDK17, CDK19, CDK20, CDK5R1, CDK5RAP1, CDK8, CDKAL1, CDKL2, CDON, CDS1, CDYL, CELF1, CEMIP2, CENPH, CENPS, CEP128, CEP135, CEP152, CEP162, CEP170, CEP250, CEP350, CEP44, CEP57, CEP63, CEP76, CEP78, CEP83, CEP95, CEP97, CEPT1, CERT1, CFAP276, CFAP36, CFAP43, CFAP69, CFAP91, CFDP1, CFTR, CGNL1, CHCHD3, CHD2, CHD5, CHD6, CHD7, CHD9, CHIC1, CHM, CHN2, CHP1, CHST15, CHUK, CIBAR1, CIITA, CIP2A, CIT, CKAP5, CKS2, CLASP1, CLCN6, CLDN10, CLEC5A, CLGN, CLIC4, CLIC5, CLMN, CLN3, CLOCK, CLSPN, CLVS1, CNKSR2, CNOT1, CNOT2, CNOT6L, CNTN1, CNTN5, CNTNAP5, CNTRL, CNTROB, COCH, COG4, COG5, COG6, COG7, COIL, COL15A1, COL24A1, COL25A1, COL4A3, COL5A2, COLGALT2, COMMD10, COP1, COPB1, COPS2, COPS4, COQ2, COQ6, CP, CPD, CPEB2, CPEB3, CPEB4, CPED1, CPM, CPNE1, CPQ, CPS1, CR2, CRCP, CREB3L2, CREBBP, CREBRF, CREM, CRISPLD1, CRLF2, CROT, CRTC3, CRYBG1, CRYBG3, CRYZL1, CSE1L, CSGALNACT2, CSNK1G1, CSNK1G3, CSNK2A1, CSPP1, CSRNP2, CSRNP3, CSRP2, CSTF3, CTBP2, CTDSPL, CTDSPL2, CTNNA1, CTNNA3, CTNNAL1, CTNNBIP1, CTNND1, CTPS2, CTSC, CTSK, CTSS, CTSW, CTSZ, CTTNBP2, CUL3, CUL5, CUX1, CWC22, CWC27, CWF19L2, CYB5D2, CYFIP1, CYLD, CYP11A1, CYP20A1, CYRIA, CYTH1, CYTH4, CYYR1, DAAM2, DAB1, DAG1, DBF4, DBR1, DCAF10, DCAF12, DCAF13, DCAF17, DCBLD1, DCC, DCK, DCLK2, DCUN1D1, DCUN1D5, DDAH1, DDHD1, DDR2, DDX10, DDX27, DDX31, DDX4, DDX46, DDX52, DDX55, DDX6, DECR1, DENND1A, DENND1B, DENND2A, DENND2C, DENND4A, DENND4C, DENND5A, DENND5B, DENND6A, DEPDC1, DEXI, DGKA, DGKG, DGKH, DGKI, DHTKD1, DHX15, DHX35, DHX36, DHX40, DHX8, DIAPH2, DIAPH3, DICER1, DIP2C, DIS3, DIS3L, DIS3L2, DISP1, DKK3, DLG1, DLG2, DLGAP1, DMGDH, DMTF1, DMXL1, DNA2, DNAAF11, DNAAF9, DNAH10, DNAH11, DNAH5, DNAI7, DNAJB14, DNAJC1, DNAJC10, DNAJC13, DNAJC19, DNAJC27, DNAJC3, DNAJC6, DNM1L, DNMBP, DNMT3A, DOCK1, DOCK10, DOCK11, DOCK2, DOCK4, DOCK5, DOCK7, DOCK9, DOK3, DOP1B, DOT1L, DPH6, DPP10, DPP4, DPP8, DPY19L1, DPY19L4, DPYD, DPYS, DPYSL3, DRAM2, DRC8, DROSHA, DSC2, DSCAM, DSP, DSTYK, DTNA, DTX1, DUSP10, DYM, DYNC1H1, DYNC1I1, DYNC1I2, DYNC1LI1, DYNC1LI2, DYNC2H1, DYNC2LI1, DYRK1A, DZIP3, EARS2, EBF1, ECE1, ECH1, ECM2, ECPAS, EDEM1, EDEM3, EEA1, EED, EFCAB6, EFEMP1, EFL1, EFNB2, EFR3B, EFTUD2, EGFLAM, EGFR, EHBP1, EHD2, EIF2AK3, EIF2AK4, EIF2B5, EIF2S3, EIF3E, EIF3G, EIF3M, EIF4E, EIF4G3, EIF5, ELAVL2, ELF1, ELF2, ELF4, ELMO1, ELP3, EMC3, EML1, EML5, ENG, ENOPH1, ENPEP, ENPP1, ENPP2, EOGT, EP300, EP400, EPB41L4A, EPB41L4B, EPB41L5, EPC1, EPG5, EPGN, EPHA3, EPHA4, EPHB4, EPHX1, EPN2, EPRS1, EPS15, ERAP1, ERBB3, ERBIN, ERC2, ERCC6L2, ERG, ERGIC2, ERI1, ERI3, ERLIN1, ERMP1, ERO1B, ESCO1, ESYT2, ESYT3, ETFDH, ETS1, EVI5, EXOC1, EXOC5, EXOC6B, EXOG, EXOSC8, EXOSC9, EXT1, EXTL2, EXTL3, EYA1, EYA3, EZH1, EZH2, F13A1, F8, FABP1, FAF1, FAH, FAM114A2, FAM120A, FAM13C, FAM149B1, FAM184B, FAM185A, FAM199X, FANCL, FAP, FAR2, FARP1, FARSA, FASTKD2, FAT1, FAT3, FAT4, FBH1, FBLIM1, FBN1, FBN2, FBXL20, FBXL5, FBXO11, FBXO28, FBXO32, FBXO38, FBXO42, FBXO47, FBXW4, FCHO2, FCHSD2, FCRL1, FDXR, FECH, FEZ2, FGD4, FGD6, FGF12, FGFR1OP2, FGFR2, FGL1, FH, FHOD3, FIG4, FIRRM, FKBP9, FLI1, FMC1, FMNL2, FMO5, FMR1, FN3K, FNBP1L, FNDC3A, FNDC3B, FNIP1, FOCAD, FOXJ2, FOXJ3, FOXK2, FOXN2, FOXP1, FRA10AC1, FRAS1, FREM1, FREM2, FRK, FRMD4A, FRMD4B, FRZB, FTH1, FTO, FUBP1, FUCA1, FUCA2, FYB1, FYCO1, G3BP2, G6PD, GAB1, GABPB1, GABRB2, GABRB3, GADL1, GALC, GALK2, GALNT1, GALNT16, GALNT3, GAPVD1, GAREM2, GARRE1, GAS2, GAS7, GATAD1, GATAD2A, GBE1, GBF1, GDAP2, GDI2, GFM1, GFOD2, GFRA2, GIGYF2, GK5, GKAP1, GLCCI1, GLI3, GLIS3, GLRX3, GLS, GLT8D1, GLUD1, GLYR1, GMDS, GMEB1, GMFB, GMPS, GNB1, GNB4, GNPTAB, GOLGA4, GOLM2, GOLPH3, GPATCH11, GPATCH2, GPBP1, GPC3, GPCPD1, GPHN, GPI, GPLD1, GPM6A, GPR107, GPR137B, GPR137C, GPR158, GRB14, GREB1, GREB1L, GRHL2, GRIA2, GRID2, GRIK1, GRIK2, GRIN2B, GRK3, GRK4, GRM1, GRM7, GRN, GSAP, GSDME, GSK3B, GSPT1, GSTCD, GTF2E1, GTF2E2, GTF2F2, GTF2H1, GTF2H3, GTF2I, GTF3C1, GUF1, GXYLT1, HAAO, HABP4, HACE1, HADH, HADHB, HAL, HAO1, HAO2, HAPSTR1, HCFC2, HCLS1, HDAC9, HDX, HEATR1, HEATR3, HEATR5A, HEATR5B, HECTD1, HECTD2, HECTD4, HECW2, HELLS, HELQ, HELZ, HERC2, HERC4, HERPUD2, HGD, HHEX, HHIP, HIBCH, HIF1A, HIPK2, HLTF, HMBOX1, HMCN1, HMG20A, HMGCLL1, HMMR, HNRNPA2B1, HNRNPLL, HNRNPM, HNRNPR, HOMER1, HOOK3, HP1BP3, HPD, HPS3, HS1BP3, HSDL2, HSF2, HSF2BP, HSF5, HSPA4, HSPA4L, HSPA5, HTR4, HTT, HYCC1, IAH1, IARS1, IBTK, ICA1, ICA1L, IDE, IDH2, IFI44, IFNAR1, IFNGR1, IFT81, IGDCC4, IGF2BP1, IGF2R, IGFBP5, IGSF9, IKZF3, IL10RA, IL17D, IL17RD, IL1R2, IL1RAP, IL33R, IMMP1L, INO80, INPP4A, INPP5F, INSR, INTS10, INTS12, INTS13, INTS2, INTS6, INTS6L, INTS7, INTS8, INTU, IPMK, IPO11, IPO7, IPO8, IQGAP1, IQGAP2, IRAG2, IRF2, IRF5, IRS1, ISOC1, ITCH, ITFG1, ITGA4, ITGA7, ITGA8, ITGA9, ITGAL, ITGAM, ITGAV, ITGB1, ITGB4, ITGB5, ITGB8, ITIH2, ITK, ITPKC, ITPR1, ITPR2, ITSN1, ITSN2, IVNS1ABP, IWS1, JADE3, JAK2, JAM2, JAML, JCHAIN, JMJD1C, KALRN, KANSL1L, KAT2B, KAT6A, KAT6B, KAT7, KATNA1, KCNAB1, KCNH7, KCNIP3, KCNK10, KCNMA1, KCNN2, KCTD10, KCTD19, KCTD3, KCTD9, KDELR3, KDM1B, KDM2B, KDM3A, KDM4C, KDM5B, KDM5C, KDM6A, KDSR, KIAA0319L, KIAA0753, KIAA0825, KIAA1217, KIDINS220, KIF11, KIF13A, KIF13B, KIF15, KIF1B, KIF1C, KIF20B, KIF3B, KIF4A, KIF6, KIFAP3, KITLG, KIZ, KLF12, KLF8, KLHDC1, KLHL24, KLHL28, KLHL3, KLHL7, KMO, KMT2C, KMT2E, KNG1, KNOP1, KNTC1, KPNA1, KPNA5, KPNA6, KRR1, KTN1, KYAT3, L3MBTL3, LAMA2, LAMA3, LAMA4, LAMB1, LAMC1, LAMC2, LARGE1, LARP1, LARP1B, LARS2, LASP1NB, LCORL, LDB3, LECT2, LEF1, LEMD3, LEO1, LEPR, LGR4, LHFPL2, LHFPL3, LIFR, LIG3, LIMCH1, LIMD1, LIMS2, LIN54, LIPA, LIX1L, LMAN2, LMBR1, LMBR1L, LMBRD2, LMNB1, LMO7, LNPEP, LNX2, LONP2, LPCAT2, LPGAT1, LPP, LRBA, LRCH1, LRIG1, LRP1B, LRP6, LRPPRC, LRRC1, LRRC40, LRRC66, LRRC9, LRRFIP2, LRRK2, LRSAM1, LSM14A, LSMEM1, LTBP1, LUZP1, LVRN, LYRM2, LYRM7, LYST, MACC1, MACF1, MADD, MAGI1, MAGI3, MAMDC2, MAML1, MANBA, MAP2, MAP2K4, MAP2K5, MAP2K6, MAP3K1, MAP3K13, MAP3K2, MAP3K20, MAP3K21, MAP4K5, MAP7, MAPK1, MAPK14, MAPK8, MAPKAP1, MAPKBP1, MARCHF3, MARCHF6, MARCHF7, MARK1, MARK3, MAST3, MAST4, MBD2, MBD5, MBNL1, MBOAT1, MBTPS2, MCCC1, MCF2, MCF2L2, MCM3AP, MCTP1, MCTP2, ME1, ME2, MECOM, MED12L, MED13, MED13L, MED23, MED6, MEGF8, MEI1, MERTK, MET, METAP1, METAP2, METTL15, METTL9, MFAP1, MFN1, MFSD8, MGA, MGAT4D, MIB1, MICAL3, MICU3, MIER1, MINDY2, MINDY3, MIPOL1, MKLN1, MLLT10, MLLT3, MME, MMP16, MMS22L, MMUT, MNAT1, MND1, MON2, MORC3, MORC4, MOXD1, MPC2, MPHOSPH8, MPHOSPH9, MPP3, MPP7, MPZL1, MRAP2, MRC1, MRE11, MREG, MRPL19, MRPL47, MRPS18C, MRPS27, MRPS31, MRPS35, MRPS9, MRS2, MSH4, MSR1, MSRA, MSRB2, MSRB3, MTARC2, MTCL1, MTDH, MTF1, MTFR1, MTHFD1, MTHFD1L, MTM1, MTMR12, MTMR14, MTMR8, MTPAP, MTR, MTREX, MTSS1, MYBL1, MYCBP2, MYLK, MYO10, MYO1B, MYO1E, MYO3B, MYO5C, MYO9A, MYO9B, MYOCD, MYOF, MYOZ2, MYPN, MYSM1, NAA16, NAA35, NAAA, NAB1, NADK, NADK2, NAF1, NALCN, NANS, NAPEPLD, NARS2, NAV3, NBAS, NBEA, NBEAL1, NBEAL2, NCK1, NCKAP1, NCKAP1L, NCOA1, NCOA2, NCOA3, NCOR1, NDC1, NDE1, NDEL1, NDFIP2, NDRG3, NDST3, NDUFA10, NDUFS1, NDUFV2, NECTIN3, NEDD1, NEDD4L, NEIL3, NEK1, NEK11, NEK3, NEK4, NEK7, NEK9, NELL2, NEMF, NEO1, NETO1, NEXN, NF1, NFATC3, NFIA, NFIB, NFIX, NFXL1, NGEF, NGLY1, NHSL1, NID1, NID2, NIPAL4, NIPBL, NKTR, NLGN1, NLN, NLRC3, NLRP1, NMD3, NME7, NME8, NMI, NNT, NOA1, NOAZFP, NOC3L, NOD1, NOL10, NOL4L, NOSTRIN, NOTCH2, NOX4, NPAS2, NPAT, NPNT, NR2C1, NR2C2, NR3C1, NR3C2, NR5A2, NRCAM, NRG2, NRK, NSD1, NSD3, NSF, NSL1, NSUN7, NTAN1, NTPCR, NUCB1, NUDCD1, NUDT13, NUDT6, NUF2, NUFIP1, NUP153, NUP160, NUP205, NUP214, NUP35, NUP50, NUP88, NUP98, NUS1, NVL, OBI1, ODAD2, ODF2L, ODR4, OGDH, OIT3, OLFM3, OPCML, OPHN1, ORC2, ORC4, ORC5, ORC6, OSBPL10, OSBPL1A, OSBPL6, OSBPL8, OSBPL9, OSTF1, OTUD4, OTUD7B, OTULIN, OTULINL, OXCT1, OXNAD1, OXR1, OXSR1, P3H1, P3H2, P4HA1, P4HA2, P4HA3, PAG1, PAK2, PAK3, PALLD, PALM3, PALS1, PALS2, PAM, PAMR1, PAN3, PANK2, PANK4, PAPOLG, PAPPA, PAPSS1, PARD3, PARG, PARN, PARP8, PAWR, PAX2, PBX1, PBX3, PCBP2, PCCA, PCDHAC2, PCM1, PCMTD1, PCNX1, PCNX4, PCSK5, PCSK6, PCSK7, PDCD4, PDCD6IP, PDE1A, PDE1C, PDE3A, PDE3B, PDE4D, PDE4DIP, PDE5A, PDGFD, PDHX, PDIA3, PDIA5, PDK1, PDLIM5, PDPK1, PDS5A, PDS5B, PDSS1, PEAK1, PECR, PET117, PEX13, PEX5L, PFKM, PGAP1, PGPEP1, PHACTR2, PHACTR4, PHC1, PHC3, PHF14, PHF21A, PHF3, PHGDH, PHIP, PHTF1, PHTF2, PHYH, PI4K2B, PI4KB, PIAS1, PIAS2, PIBF1, PIEZO2, PIGF, PIK3AP1, PIK3C3, PIK3CA, PIK3CB, PIK3R1, PIK3R3, PIK3R5, PIKFYVE, PIP4K2A, PIP4P2, PITPNB, PITPNC1, PJA2, PKD2L2, PKHD1, PKN2, PKP2, PKP4, PLA2G7, PLA2R1, PLCB4, PLCD4, PLCG2, PLCXD2, PLD1, PLEKHA1, PLEKHA3, PLEKHA5, PLEKHA8, PLG, PLIN2, PLOD2, PLPP1, PLPP3, PLPP4, PLPPR5, PLS3, PLSCR1, PLSCR4, PLXDC2, PLXNA2, PLXNC1, PMM2, PMPCB, PMS2, PNPLA8, PNPT1, POC1B, POFUT3, POGLUT2, POLB, POLH, POLI, POLR1A, POLR1E, POLR3B, POLR3D, POP4, POPDC2, POU2F1, PPA2, PPARG, PPARGC1A, PPARGC1B, PPFIA1, PPFIBP2, PPIG, PPIL4, PPIL6, PPIP5K2, PPM1B, PPM1D, PPM1H, PPME1, PPP1CB, PPP1R12A, PPP1R13B, PPP1R36, PPP1R9A, PPP2R2B, PPP2R2C, PPP2R3A, PPP2R5A, PPP2R5C, PPP3CA, PPP3CC, PPP4R3A, PPP4R3B, PPP6C, PPP6R3, PPWD1, PRDM4, PRELID3A, PREX1, PREX2, PRICKLE1, PRIM2, PRKAA1, PRKAA2, PRKACB, PRKCE, PRKD1, PRKD3, PRKDC, PRKRA, PRKRIP1, PRMT2, PRMT3, PRMT9, PROX1, PRPF39, PRPSAP1, PRR22, PRR5L, PRRC1, PRRC2C, PRTFDC1, PRTG, PSD3, PSEN1, PSMA6, PSMC6, PSMD1, PSMD11, PSME4, PSPC1, PSPH, PTBP2, PTGIS, PTK2, PTK2B, PTPN1, PTPN11, PTPN12, PTPN14, PTPN21, PTPN3, PTPN4, PTPN9, PTPRA, PTPRD, PTPRE, PTPRG, PTPRJ, PTPRK, PTPRM, PTPRR, PTPRZ1, PUM1, PUM3, PUS10, PUS7, PXK, PYGL, PYROXD1, QKI, R3HDM1, R3HDM2, RAB10, RAB12, RAB1A, RAB23, RAB27B, RAB28, RAB2A, RAB31, RAB5C, RAB6A, RAB7B, RAB8A, RABEP1, RABGAP1, RAD17, RAD21, RAD23B, RAF1, RALB, RALGAPA1, RALGPS1, RALGPS2, RANBP2, RANBP3L, RANBP9, RAP1A, RAP1B, RAPGEF2, RAPGEF4, RAPGEF5, RAPH1, RARB, RARRES1, RARS2, RASA1, RASA2, RASAL2, RASEF, RASGEF1B, RASGRF2, RASGRP3, RASSF8, RB1, RBBP6, RBM26, RBM27, RBM45, RBM46, RBM5, RBM6, RBMS1, RBMS3, RBPJ, RBPMS, RBPMS2, RC3H1, RCBTB1, RCOR1, RCOR3, RCSD1, RDH10, REL, RELCH, RELN, REP15, REPS2, RERE, REV3L, RFC1, RFX2, RFX3, RFX7, RGL1, RGS22, RHEB, RHOF, RIC3, RICTOR, RIF1, RILPL1, RIMBP2, RIMS2, RIPK1, RIPK2, RIPOR2, RLF, RLIM, RMND5A, RNF111, RNF115, RNF121, RNF128, RNF13, RNF130, RNF138, RNF144A, RNF150, RNF169, RNF19A, RNF212B, RNF216, RNF217, RNGTT, ROBO1, ROBO2, ROCK1, ROCK2, ROR1, RPA1, RPAP2, RPAP3, RPGRIP1L, RPH3AL, RPL17, RPRD1B, RPRD2, RPS6KA1, RPS6KA3, RPS6KA5, RPS6KA6, RPS6KC1, RRAGB, RREB1, RRM2B, RRN3, RRP15, RSBN1, RSF1, RSPH1, RSRC2, RSU1, RTCA, RTCB, RTF1, RTN4, RTN4IP1, RTTN, RUBCNL, RUFY3, RUNX1, RUNX1T1, RUNX2, RYK, RYR2, RYR3, SACK1B, SACM1L, SAE1, SAFB2, SAMHD1, SAMTOR, SANBR, SARAF, SARNP, SART3, SASH1, SATB1, SATB2, SAV1, SBF2, SBNO1, SCAF11, SCAF8, SCAMP1, SCAPER, SCD5, SCFD1, SCLT1, SCN8A, SCNN1A, SCRN3, SCUBE2, SCYL2, SDAD1, SDCBP, SDK1, SEC11A, SEC23B, SEC23IP, SEC24B, SEC62, SEC63, SECISBP2L, SELENOI, SEMA3C, SEMA3D, SEMA3E, SENP6, SEPTIN11, SERINC5, SERPINE2, SERPINI1, SESTD1, SETD2, SETD5, SETD7, SETDB2, SF3B1, SF3B6, SFMBT2, SFXN5, SGCE, SGTB, SH3GL3, SH3GLB1, SH3KBP1, SHANK2, SHKBP1, SHOC2, SHPRH, SIDT1, SIN3A, SIPA1L2, SIRT2, SKAP1, SKAP2, SKIC3, SLA, SLAIN2, SLC10A6, SLC12A1, SLC12A2, SLC15A4, SLC16A10, SLC17A1, SLC17A5, SLC18B1, SLC19A2, SLC1A2, SLC20A2, SLC22A3, SLC23A2, SLC24A2, SLC24A3, SLC25A13, SLC25A14, SLC25A16, SLC25A17, SLC25A19, SLC25A26, SLC25A27, SLC25A30, SLC28A1, SLC30A6, SLC35A3, SLC35B3, SLC35B4, SLC35F3, SLC35F5, SLC38A9, SLC39A10, SLC39A12, SLC39A8, SLC41A2, SLC43A2, SLC44A1, SLC44A3, SLC4A10, SLC4A7, SLC4A8, SLC5A11, SLC6A15, SLC6A6, SLC71A1, SLC71A2, SLC7A11, SLC7A2, SLC8A1, SLC8A3, SLC9A2, SLC9A4, SLC9A6, SLC9A7, SLC9A8, SLC9A9, SLCO2B1, SLF1, SLIT1, SLIT2, SLK, SLMAP, SLTM, SMAD1, SMAD2, SMAD4, SMAD6, SMARCA1, SMARCA4, SMARCC1, SMC1A, SMC2, SMC3, SMC6, SMCHD1, SMG1, SMG6, SMG7, SMOC2, SMPDL3A, SMURF2, SMYD2, SMYD3, SNAP47, SNN, SNTG1, SNX10, SNX14, SNX25, SNX27, SNX29, SNX4, SNX9, SOBP, SOCS7, SOD2, SON, SORBS1, SORBS2, SORCS1, SORL1, SORT1, SOS2, SOX5, SOX6, SP110, SP3, SPAG16, SPARCL1, SPAST, SPATA7, SPATA9, SPATS2L, SPG21, SPIRE1, SPPL2A, SPRED1, SPRED2, SPRING1, SPRTN, SPTBN1, SPTBN2, SPTLC2, SRBD1, SRC, SRD5A1, SREK1, SRGAP1, SRGAP2, SRP54, SRP72, SRPK2, SRPRB, SRSF11, SRSF2, SS18, SSBP1, SSBP2, SSBP3, SSH1, ST13, ST3GAL4, ST3GAL6, ST6GAL2, ST7L, STAB2, STAC, STAG1, STAG2, STAM2, STAMBPL1, STAT4, STAT5B, STAT6, STAU2, STK24, STK38, STK38L, STK39, STK4, STOM, STRADA, STRBP, STRN, STT3A, STT3B, STX7, STXBP3, STXBP5, STXBP6, STYX, SUCLG2, SUDS3, SUGCT, SUGT1, SUMF1, SUPT3H, SUSD1, SUSD4, SUZ12, SV2C, SVEP1, SVIL, SVOP, SYCP2, SYDE2, SYNCRIP, SYNE1, SYNJ1, SYNPO2, SYNRG, SYT9, SYTL2, SYTL3, SYTL4, TAB2, TADA2A, TAF9B, TAMM41, TANC1, TANC2, TANGO6, TARBP1, TARBP2, TARS3, TASOR, TAX1BP1, TBC1D1, TBC1D15, TBC1D19, TBC1D2, TBC1D22B, TBC1D23, TBC1D2B, TBC1D31, TBC1D32, TBC1D5, TBC1D8, TBC1D9, TBCEL, TBCK, TBK1, TBL1XR1, TBPL1, TBR1, TCF12, TCF4, TCF7, TCP1, TCP11, TDO2, TDRD7, TEAD1, TEC, TENT4B, TES, TESMIN, TET1, TEX2, TEX9, TF, TFB1M, TFG, TFRC, TGFB2, TGFBRAP1, THADA, THAP12, THAP9, THBS1, THEMIS, THNSL2, THOC1, THSD7A, TIA1, TIAL1, TIAM1, TIMM22, TIMM50, TJP1, TK2, TLE4, TLK1, TLK2, TM2D1, TM2D3, TM6SF1, TM7SF3, TM9SF3, TM9SF4, TMEFF2, TMEM106B, TMEM131L, TMEM135, TMEM154, TMEM161B, TMEM163, TMEM200B, TMEM209, TMEM213, TMEM245, TMEM267, TMEM38B, TMEM39A, TMEM50A, TMEM67, TMEM68, TMEM87B, TMF1, TMIGD1, TMTC2, TMTC3, TMTC4, TMX3, TNFRSF21, TNIK, TNKS, TNKS2, TNPO1, TNRC6A, TNRC6C, TNS1, TOMM70, TOP2A, TOP2B, TOPAZ1, TOPBP1, TOR1AIP1, TOR1B, TOX, TOX2, TP53BP1, TP53INP2, TPK1, TPM2, TPR, TRAF3IP2, TRAF3IP3, TRAK1, TRAK2, TRAM1, TRAPPC10, TRAPPC2B, TRAPPC6B, TRAPPC8, TRAPPC9, TRAT1, TRDN, TRERF1, TRHDE, TRIB3, TRIM14, TRIM24, TRIM37, TRIP12, TRIP4, TRIT1, TRMT10B, TRMT11, TRMT13, TRMT5, TRNAU1AP, TRPC1, TRPM3, TRPM7, TRPS1, TSLIG1, TSPAN12, TSPAN13, TSPAN3, TTBK2, TTC1, TTC17, TTC21B, TTC27, TTC28, TTC3, TTC39C, TTC7A, TTC8, TTLL5, TTLL7, TUFT1, TUT4, TUT7, UACA, UAP1, UBA2, UBA5, UBAC2, UBAP1, UBAP2, UBE2G2, UBE2H, UBE2K, UBE2Q2, UBE2Z, UBE3A, UBE3B, UBE3C, UBE3D, UBE4A, UBE4B, UBN2, UBQLN1, UBR2, UBR3, UBR5, UBXN2B, UBXN7, UCHL5, UEVLD, UFL1, UGGT1, UGP2, UIMC1, ULK2, ULK4, UMPS, UNC5C, UNC79, UNC80, UPF2, UQCC1, UQCRC2, URI1, USO1, USP10, USP12, USP13, USP14, USP15, USP18, USP3, USP31, USP34, USP37, USP39, USP4, USP40, USP45, USP47, USP8, UTP18, UTP20, UTRN, UVRAG, UXS1, VAMP7, VAPA, VASH1, VASH2, VAT1L, VAV1, VCAN, VCL, VDAC1, VDAC2, VEGFC, VIRMA, VMP1, VPS13A, VPS13B, VPS13C, VPS13D, VPS35, VPS35L, VPS36, VPS37A, VPS41, VPS50, VPS53, VPS54, VPS72, VRK1, VSIG2, VSIG4, VTA1, VTI1A, VTI1B, VWA3A, VWA8, WAC, WAPL, WASF3, WASHC4, WASL, WBP4, WDFY3, WDR11, WDR17, WDR33, WDR36, WDR37, WDR43, WDR44, WDR47, WDR48, WDR7, WDR70, WDSUB1, WNK1, WSB1, WTAP, WWC1, WWC2, WWC3, WWOX, WWP2, XIAP, XPA, XPO1, XPO4, XPO5, XPO6, XRCC5, XRN1, XRN2, XRRA1, YEATS2, YES1, YIPF1, YIPF4, YIPF5, YME1L1, YPEL2, YTHDC1, YTHDC2, ZAR1, ZBTB10, ZBTB11, ZBTB40, ZBTB44, ZBTB49, ZC2HC1A, ZC3H11A, ZC3H12D, ZC3H13, ZC3H6, ZC3H7A, ZC3H8, ZC3HC1, ZC4H2, ZCCHC17, ZCCHC24, ZCCHC4, ZCCHC7, ZCCHC8, ZDHHC17, ZDHHC20, ZDHHC21, ZEB1, ZER1, ZFC3H1, ZFHX4, ZFP82, ZFP90, ZFPM2, ZFR, ZFYVE1, ZFYVE9, ZMAT3, ZMYM1, ZMYM2, ZMYM4, ZMYM6, ZMYND11, ZNF143, ZNF207, ZNF277, ZNF280D, ZNF292, ZNF326, ZNF382, ZNF462, ZNF507, ZNF512, ZNF569, ZNF583, ZNF608, ZNF609, ZNF644, ZNF652, ZNF654, ZNF704, ZNF827, ZNF84, ZPBP, ZRANB1, ZRSR2, ZSCAN30, ZSWIM6, ZUP1, ZW10, ZWILCH, ZYG11B

Column: 41598_2024_76940_MOESM12_ESM.xlsx-Left-Ventricle-Unnamed_6
Genes (34): ABCA5, ABCD3, ALCAM, ARHGAP29, ATP9B, C2CD5, CACNA2D1, CAST, CDH7, DENND6A, DYM, DYNC1I1, LAMA2, LDB3, LMO7, MBNL1, MTR, MYOZ2, MYPN, NAA35, NEDD4L, NOL10, PDE3A, PPIP5K2, PREX2, RAB23, RYR2, TBCK, TTLL7, ULK4, USP13, USP45, ZDHHC20, ZMYM4

Column: 41598_2024_76940_MOESM12_ESM.xlsx-23-day-embryo-Unnamed_6
Genes (27): ARHGAP28, ASPH, ASXL3, ATE1, ATP9B, CDKAL1, CFAP69, DDX31, DIAPH3, FCHO2, IGF2BP1, INTS7, LYST, MFAP1, NOTCH2, PDS5B, PGAP1, RBPJ, SMG1, SNX9, TANC2, TAX1BP1, TBC1D32, TCP1, TMIGD1, TOP2A, TTC17
